Paper: PMC11871282 (part 10 of 14)
Source: Rummagene, which extracts columns of genes from supplementary tables. Genes are given as human symbols even where the study used another organism, and not in the table's order.

Column: 12672_2025_1989_MOESM2_ESM.xlsx-Upregulated_RNAseq-GSE142279
Genes (1780): TFR2, RBM28, NOX4, GRHL3, F5, GNB1L, DDX21, CITED4, KIF20A, SUV39H2, SHROOM4, EEF1AKMT4, B4GALT2, SGO2, PJA1, ALDH3B2, HTRA3, TSNARE1, SPATA33, COL11A1, HROB, MEFV, RPL22L1, CEP72, SLC29A1, MAD2L1, RDH16, KCNJ14, DNAJA1, SRMS, C2orf15, FCHO1, KIF2C, GINS3, LOC107985729, BORA, RTKN, RASSF9, POLR1B, DTL, CST6, GOLT1A, SDR16C5, FFAR2, KPNA7, DPEP1, TMEM158, MSX2, EREG, SLC19A1, NOB1, CCDC71L, MNX1, FNDC11, COL22A1, APOBEC3A, TNNI3, HAUS5, WFS1, GINS2, RUMY2, COMP, FANCI, CCL3, BACE2, DIAPH3, BID, TAFA5, PLA2G4E, DEK, PSMD14, IL6, RNPS1, SPINK4, NOX1, DUS4L, NPTX2, LRATD2, TOP1MT, ARHGAP11B, RNF224, NANP, CXXC5, PPP1R1C, IRAK1, CTPS2, E2F8, HMMR, ABLIM2, TNS4, GPX7, ADAMTSL2, R3HDML, SMYD2, DNAAF5, EDNRA, POLE3, MTBP, SLC38A5, TOMM34, GYG2, PKP1, SFRP4, PIWIL1, COL15A1, LRP8, TUBG1, ADAMTS14, FBXO5, SMIM45, GFPT2, CYP27B1, YAE1, ZNF367, NECTIN4, PLK3, CIMIP2C, CENPE, SHMT2, MEST, NR0B2, ANKRD13B, ZNF200, IFI6, S100A9, PGF, HACD1, ALDH4A1, RAET1G, WDR76, ANXA3, PPFIA4, YBX3, ASPN, KIF18A, DACH1, ISM1, TCFL5, HMGB1, MELK, CPNE7, RPP25, BMP7, MCM10, GDF15, GNA15, SLC7A11, CLDN9, GPRIN1, LINGO1, TSEN15, TUBGCP3, HSPE1, CD300E, PAICS, PPA1, GALNTL6, FTSJ1, CASTOR2, TXLNG, MMP12, TNFRSF12A, MTCL1, AMOTL2, LRRC8E, DIO2, HBEGF, HSPD1, SEC14L2, WDR62, FSTL3, GGCT, RAD51AP1, FGF18, DKK2, ARL9, PLA2G4D, HOMER1, PLK1, GPSM2, TMEM201, DNMT1, CFAP20DC, TGS1, FNDC8, DBF4, SMC4, SERPINB5, FOXM1, BNIP3, FCGR3B, NALF2, HSPA1A, FIBIN, CXCL3, TTK, KLHL32, SAE1, PPAT, AQP3, CACNG4, MMP14, BCL2A1, SEC16B, SAA2, CDT1, PLAU, IARS1, ADGRF4, ULBP3, CIP2A, ODAM, KCNH4, LOC105370092, FITM2, IFRD2, RRP9, AURKA, KLK11, TUBA1C, CHAC1, TMEM52, HOPX, NOP2, MEX3D, HPDL, NIFK, TGFBI, NCAPH, DDX11, SSC4D, MIS18A, RASGEF1A, TNK2, NCAPG, INPP5E, GMPS, SLC2A3, REM2, MET, OVGP1, IGFBP2, OSM, DSN1, HECW1, MORC4, STMN3, SHISA2, P4HA3, HSD11B1, AGTPBP1, LYPD3, FAM131B, RUMY3, NKPD1, CCL4L2, CDH3, DNAH2, NDC80, MATCAP2, MSH6, POGLUT2, ZNF670, KRT17, CXCL2, GRHL1, HSPE1-MOB4, CITED1, LCTL, CBX4, KIF23, COL6A3, DOC2B, COL3A1, NEK2, BOP1, PKM, CERCAM, VPS37D, MUC6, FANCD2OS, RTL10, ETV7, MKI67, NME4, C4BPA, DHDH, BRIX1, NAT10, YRDC, DDIAS, VASN, POLR3E, SLC6A4, COL8A2, PTMA, NCAPG2, EXO1, CYP39A1, ZNF703, E2F5, RUBCNL, PDCD2L, UNC93A, NRIP3, SP6, TPX2, FAM3B, POLE2, OXTR, HSP90AA1, DSC3, ILDR2, NUFIP1, CENPW, CXCR1, COL1A2, MTHFD2, PDZK1IP1, RTN4R, CEBPB, MANEAL, REG3A, QPCT, CELSR1, ZC3HAV1L, TEAD2, NCOA7, MORF4L2, UBTD1, GLA, PROX1, PLAUR, UHRF1, PYCR1, KLK10, BGN, CAMSAP1, GPR4, CYP2W1, NCKAP5L, BYSL, PLEK2, TM4SF1, ABCE1, LRRC20, KNSTRN, PKMYT1, ENO1, APIP, FOXC2, MDFI, PTGES, ORC1, ERCC6L, ANO1, CEACAM6, RNASEH2A, CELSR3, KLHL31, ZNF598, KCNH8, LHFPL7, AXIN2, TMEM145, ARID3C, CDCA4, LOC105373989, NOL8, SSX2IP, TFAP2A, LAMP3, GPR180, PSPH, SPMIP1, FBXW10B, KRTAP5-1, CSMD2, NKD2, CXCL16, UNC5A, TDO2, MRPL3, CST4, BHLHE40, IL23A, ASIC1, NOTUM, REG1A, CXCL5, FCGR3A, SLC35D3, SLC1A7, CDCA8, CD44, SACK1D, TRMT6, BAMBI, VASH2, ARHGAP39, PRRX1, URB2, SNAI1, WEE1, CRABP2, BDNF, C5orf58, MXRA5, AGT, IL1B, BRCA2, CHAF1B, H2AC25, PAK1IP1, CXCL9, NT5DC4, XPOT, FAM110A, MMP3, TNFRSF10C, PXDN, COL9A1, DBF4B, FANCG, PLCB4, PMFBP1, HS6ST2, FOXC1, LZTS3, KISS1, CFAP251, CD1A, CCNA2, GAPDHS, ZNF74, LYAR, PFKFB3, FBXL19, STEAP1, PERP, PHF19, ACTL6A, SAA2-SAA4, CACYBP, PSMG1, CDC45, RECQL4, FERMT1, TGIF1, WDR5, COL9A3, IL24, THY1, IPO5, INS-IGF2, PLK4, CPAP, ELK1, KRT86, DNA2, SPOCD1, MRGBP, DNAJC9, DGAT2, DPYSL4, MME, DEFA6, COL27A1, KHDRBS3, LYZ, TUBB3, FAP, KLK12, CCDC138, FIGNL1, CYP2B6, RAI1, ZNF280C, EPHB3, SPIN4, PTPRO, REXO2, ENTR1, CCT6A, EIF2S2, EGFL6, SMS, REG4, GTPBP3, FOXD4, SPIN3, ANOS1, KREMEN2, CDH11, H2BC11, BMAL2, TREM1, EMD, KHK, ACTN1, EPHB1, IFT22, NUCLEOLIN, COL10A1, PUM3, GAS2, VWA1, THOC3, DUSP4, ANTXR1, C5orf34, STMN1, KLHL29, LZTS1, ENTREP3, LAPTM4B, UTP4, MFRP, FAM131C, KRT80, RPGRIP1L, DUSP10, PALM3, CYP4F2, CEP19, FAM89A, SPINDOC, CDH24, CIBAR1, GPR3, ESPL1, DACT1, BLM, CCNO, SLC6A6, PANX2, ITGBL1, CCT4, PCDHB16, ADAMTS6, PLOD3, TEDC2, MSANTD3-TMEFF1, CDC25B, AMPD2, SCLY, ITLN2, FOXS1, S1PR5, DHCR7, ALOX5, MRPL17, ALDOB, LY6G6D, SULT1C2, LPCAT1, IL1RN, TEX10, PRSS2, CRYZL2P-SEC16B, LARGE2, CDC6, SCML1, GABRE, IGFBP7, PRIM2, ERFE, CBFB, SET, CXCL8, CTSV, ZFP69B, CMTM8, APLF, TMEM14A, TLX1, FOXK1, STRIP2, DNAJA3, NOLC1, RASSF10, H2BC18, AGAP3, LOXL2, C9orf50, CCL26, EPOP, GPN3, CCDC78, CDK4, PCNA, SF3B3, OTUD6B, FAM241B, NOS3, CHI3L1, SACK1A, KIF18B, ZNF883, LMCD1, POLR3K, PLCB1, ENOPH1, PRR11, OAS3, CKS2, PAQR4, CBX3, CARD14, TRIM29, SLC7A5, TWNK, MCIDAS, DSCC1, GAL, CTU2, RAD18, FSCN1, GSDMA, PDGFB, TIMM8A, TEX30, PNO1, ARHGEF19, PNPLA1, RGS16, FUT1, MAP3K20, PPP1R13L, TBC1D30, RHEBL1, PERM1, FANCB, SPTBN2, PRSS22, TTC9, LRRC36, TRAP1, IGFBP3, CCDC120, HAPLN3, MYCN, SH3TC2, RCOR2, NAE1, POU5F1B, S100A2, RPP40, DSG4, PCID2, EIF5A2, GRPEL2, MZT1, CHRNA5, CDC25C, FIBCD1, BIRC5, KLHL35, SAA1, SPHK1, UBE3D, IGF2BP3, CLEC4E, TRIM46, TG, NEBL, SLC16A13, TP73, TPBGL, NOP56, FCN3, ARID3A, SKP2, PABPC1L, RHBDF2, DDX10, VSNL1, TGDS, NOS2, STIL, IQGAP3, C2CD4A, FSTL1, CCT5, CD276, ZDHHC9, SRPX2, AGRN, SLC5A6, MEX3A, CHN1, PLXNA1, EPDR1, JCAD, CCNF, SCRN1, KRT23, NTMT1, ADISSP, IRX2, CPNE1, EPSTI1, SPP1, ANGPTL4, TESC, CLDN14, ECT2, GRIN2B, NOP58, RNASE2, KCP, KIAA1549L, SGO1, SULT2B1, TRPM2, CGAS, S100A5, BUB1, H3C14, CYP2S1, PIF1, GLIS2, C3orf80, PRC1, GJB5, CEP55, DRAXIN, SLC9B2, FUS, SYT12, MMP11, PNP, SYN3, GZMB, CDC7, CCN6, GTPBP4, PPM1H, MYLK4, ITGA2, PDCD5, RAD54B, TMTC4, PCDHB8, WDHD1, GRIN2D, FPR2, FBXO2, NMB, PRRX2, RNASEH2B, PSMC2, SLC11A1, TNFSF11, NPHP4, RNF183, ZBTB12, KIF26B, DNMT3B, TNFRSF11B, TXNRD3, TERT, TRIB3, OLFM4, CENPI, CYP4F3, COL7A1, GRINA, PFDN4, ZNF696, AMIGO2, CLCN1, FAM111B, ACAN, SLC28A3, NIP7, TUBA4B, LRRC15, GLT1D1, GRB7, IQANK1, SBSPON, SLC34A3, KLK6, DNAJC2, MNAT1, STXBP1, SIM2, CLCN4, CTPS1, SSB, ERICH2, GDPD5, ITGB8, SLC35B2, LOC105375434, HSP90AB1, CDC25A, DEPDC1B, MROH6, KNL1, LDHA, SKA3, ZSWIM4, GALNT6, NFE2L3, PNPT1, ABCA12, TRIM16, KCNJ15, COL4A2, GALNT18, TNFSF15, TCN1, GTSE1, STX1A, KNDC1, IDO1, RAE1, IFITM1, CENPH, EXOSC3, ASPM, TMEM198, MUC17, DPH2, GARS1, KIF14, PITX1, DOK7, SPDL1, DNAH5, ELN, RAB31, GGN, BUB1B, KLC3, DUOXA2, PHKA1, WHRN, SPC24, CST1, NELFCD, CST2, CSNK1E, HAUS6, PANO1, INTS13, GABRD, THEM6, NLE1, MAP7D2, SOX12, OTUB2, FOXJ1, RBL1, SLCO4A1, PCDHB9, RPF2, ASGR1, CENPU, VRK1, SORD, SIGLEC15, TAF1A, PLPP4, UNC5CL, CKMT2, DLGAP5, ZNF185, GPX8, KIF11, MAD2L2, CFI, AKR1E2, LGR5, DTYMK, RRM2, ATP6V1E2, HCAR3, BNIP5, DSG3, TONSL, JADE3, HSPA8, MCM2, TMEM74B, TIGAR, PTPRU, BBS5, PRPS1, FREM1, RPS6KL1, DAB1, TGIF2-RAB5IF, PALB2, CKAP2, FGR, INSIG1, SPRED3, ADAM8, EGR3, FGGY, OXGR1, ZC3H12A, ACSL6, NCAPD2, ATAD3A, PTTG1, WNT5A, WDR3, NPC1L1, APLN, PMAIP1, RSPH14, CORIN, CHRDL2, ZNF239, FBXO41, NOTCH4, SPAG5, SLC17A9, COL12A1, HASPIN, ZFTA, UTP6, ASPHD1, LYPD6B, PDPN, PADI1, HELZ2, PRSS54, IER5L, ANGPT2, ACTC1, CENPN, XPO5, PCLAF, ZNRF3, HJURP, IFITM2, ESM1, KIF21B, PACC1, LBH, SLC25A15, LEF1, MCM4, GEMIN5, ABCC2, CCDC170, TOMM5, HSPA6, CALU, HOXB2, MSH2, EEPD1, H2AX, TMEM151A, CDCA3, RFXAP, JPH1, PGK1, ERO1A, CENPA, LDHB, HMGB3, CCDC86, S100A8, PIERCE1, FANCD2, C2, RND1, DRAM1, KRTAP5-2, ME1, MSX1, MSLN, TNNT2, IFI44, ARMC10, SOX9, MTHFD1, PTHLH, CDR2L, HSPA1B, LTV1, HGH1, PRR16, TPM4, AIRIM, SPON2, GTF2IRD1, RAB11FIP3, EXOSC8, IL33, SERPINE2, RUMY4, ITGB3BP, IL1RAP, PPP2R2C, SMTNL2, NCF2, JAG2, GPR157, SCD, XRCC2, TGIF2, ADORA1, CXCR2, FOXP4, CIMAP3, LMTK3, ATG9B, SLC2A12, NTSR1, DCLK3, LGR6, NUF2, MCMDC2, SRCIN1, BMP4, ZMYND19, CD55, SAPCD2, WDR4, THBS2, DARS1, FAM222A, NAMPT, TBX18, ZNF695, NOM1, MID1IP1, E2F7, ATAD2, OR51E1, FADS2, NONO, SLC25A32, CD82, NKRF, COL5A2, KRT6B, MACC1, PRELID3A, TUBB, MTSS2, RAN, FPR1, KLF16, NXT1, NUP205, RFC4, TROAP, C4BPB, IL17D, PRIM1, CCNP, CEP78, MCM8, ARHGAP23, PODXL, MEGF6, SPNS2, TFAP2C, TMSB15A, CHST1, ZWILCH, SUV39H1, PHLDA1, STIP1, CALML3, NANOS3, DMRT2, EPPK1, PFDN2, PRSS33, LMNB1, BBC3, ACSL1, ASCL2, P3H1, CYP4X1, PRR7, DNAH14, WDR90, RDM1, COL5A3, DHRS2, AEN, TIMP1, AMBP, PSRC1, PIPOX, CBLN1, MELTF, REG1B, ADAMTS7, STRA6, PRKCG, SNCAIP, MCM7, TRNP1, INCENP, FSBP, LDLRAD3, IFITM3, ALKAL1, CNN2, ARHGAP11A, WDR77, MYEOV, KISS1R, TWIST1, H4C9, MUC5AC, DUSP2, RGCC, TFDP1, C1orf198, PRKDC, CDCA7, EIF2S3B, SBK1, HECW2, CCDC150, CSF3R, PTPN13, LY6G6F-LY6G6D, LY6G6C, COL5A1, ERF, DNAAF4, NEIL3, PPM1J, CCNE1, CDC20, SALL4, MARCKSL1, PARPBP, AMH, SPC25, MFAP2, GOLGA7B, DPF1, ICAM5, HOXB4, FGF14, NFE2, ZWINT, DUOXA1, CADPS, SAP30, MAPK15, GPT2, GNG4, SHH, SLC22A3, HILPDA, PRDX4, KIAA1549, SYT7, TGM2, SLC4A8, FBRSL1, PBK, CCDC40, SLC7A1, IL11, AMOT, C1QTNF5, H2BC9, PMCH, RUVBL1, CTHRC1, PCSK9, PPL, G0S2, MMP7, HACD3, TIMELESS, RHPN1, TNFRSF6B, FOLR1, RRS1, SNRPG, ELAVL2, RASL10B, TRMT11, NEDD4, USP18, EPHA2, COL8A1, PUS7, EFNA3, YEATS4, MYBBP1A, GPR143, SP5, TTBK1, FEN1, MMP1, NME1, E2F6, ZYX, GRAMD1B, SERPINH1, ADRA2C, HKDC1, LRRC43, NEK5, MTHFD1L, MYADML2, ETV4, DDX55, LOXL1, CHTF18, LIF, OLFML2B, CSE1L, DTD1, LACTB2, SOCS3, KPNA2, RIBC2, FOXA2, TYRO3, EVA1A, NXPH4, LY6E, SKA1, CKS1B, FOSL1, RANBP1, CXCL6, GNL3, GINS1, ORC6, EVX1, EEF1AKMT4-ECE2, CCND1, TPD52L1, KLRG2, SPOCK1, TRPV4, C5AR1, TOP2A, MFSD12, SLC39A10, IL17RD, BOK, TLCD3A, GJB4, CBX8, CYSRT1, PRR36, ASCL5, LIG1, IGFL2, RHBDF1, BTBD19, LIPG, COXFA4L2, BRSK2, KIF4A, RCC2, FGFRL1, LRRC37A3, ONECUT2, KIF15, OIP5, SLC13A3, KRT7, ADAMTS2, MCM3, ASB9, NEK6, QSOX2, KCTD14, HDGF, CDK2, RBP4, DBNDD1, CFAP298-TCP10L, IRX3, SNRPB, TEAD4, CEL, NBPF6, CSF3, CLCF1, S100A11, RIPPLY3, TSPEAR, ZNF503, PLAAT3, MINDY4, TRIP13, SCX, EPHX4, PLS3, RFC3, SLC4A11, LILRB3, SQLE, IGSF23, RILPL1, XKR9, RIOK1, RNF43, FBXL13, MMS22L, INHBA, CACNA1E, TCF7, PDE10A, PTPN12, BZW2, AREG, DNAAF11, CLSPN, UBE2C, RACGAP1, CFAP263, AJUBA, TBC1D16, ZNF280B, MX2, BICDL1, ICAM1, GALNT14, TNF, CFB, SLC9A7, FAM227A, AP1S3, TMEM163, DHFR, ELFN1, MYBL2, OAS2, XKRX, WDR12, CCT3, F2RL2, TTI1, ABCB6, INHBB, EBPL, IFT56, ASIC2, RCL1, ABCA13, CRIPTO, ZC3H15, IFFO2, ESF1, SLC35E4, NAA20, FOXO6, STC2, IL1A, TBX3, GART, RHCG, SLC6A20, KRT16, AURKB, COL1A1, DYRK3, ALPK3, CENPK, RAB36, LILRA6, LRRC2, SLC52A2, GINS4, RTN4RL2, CENPF, NKX3-1, DCAF13, PGGHG, CHPF, GABRP, IMMP2L, STRAP, WDR43, PF4, NQO1, DHX34, CD46, IRAK2, HES6, SCARF2, DRD2, DDN, FABP6, MTFR2, FADS1, RAB15, PYCR3, OBI1, DUSP14, NOD2, CMTM2, PLEKHG4, ANLN, KIF3C, KRT81, NPM1, GRIP2, PALS2, LDLR, LSM14B, WNT3, RPIA, KCNJ8, SMC2, ACBD7, FBXL16, TMPRSS13, ROBO2, TNFAIP6, MXRA8, CXCL1, PRPF4, PAK6, NOTCH1, FASN, LIMK1, STK31, OSBPL3, BUB1B-PAK6, DMBT1, TCOF1, RARG, ZMYND15, SBNO2, SRXN1, LILRA5, CDK1, LRP11, ACTR3B, AQP9, RAB5IF, ABCF2-H2BK1, MMP9, CETN2, NUP62CL, NUDCD1, AJM1, COL4A1, FAM219A, UBE2T, ERVMER34-1, MCM6, BRCA1, POSTN, SEMA6B, SMAD6, MSI1, OPN1SW, CHSY3, CCL24, SIGMAR1, RNF32, DPY19L1, CGREF1, KIF20B, PXYLP1, SLC12A8, TCF19, IL4I1, HYAL3, ADCY3, CACNG8, C1orf105, PPIL1, FN1, SLC30A2, ABCC1, SHCBP1, OLA1, ADAMTS12, MTERF3, HMGA1, MC1R, RCC1, ZNF469, ITGA11, CLEC5A, HSPH1, CBX2, NPM3, FCAR, GPR84, CHEK1, PALD1, CA9, MTAP, ATP11A, FREM2, HPRT1, PCDHA4, PLEKHB1, SOX4, STC1, FRMD5, CCL20, METTL1, UTP14A, LIPM, PLEKHN1, FAIM, EVPL, RELT, BFSP1, ELFN2, PHLDA2, ITGA5, CDKN2A, CD80, PRR19, TRIM59, RAMP1, YY2, ENPEP, CREG2, IPO4, UPF3B, CEP15, STX2, WDR72, CCT2, B4GALNT4, TMPRSS3, UBE2S, FKBP10, MTFR1, E2F1, FCRLB, KIFC1, TKT, CCNB2, SLC2A1, DDX39A, MAGOHB, MYOM3, FOXQ1, YEATS2, CAD, PLEKHS1, SELE, SLC25A19, PTGS2, TRIP6, UCHL3, PIR, CPS1, SPTBN5, TACSTD2, POLQ, FZD9, RAD54L, HCAR2, POLD2, DOK5, DEPDC1, CLDN18, LRRC10B, AUNIP, KCNQ3, PGAM5, ELOVL5, SRM, POLR3G, PMEPA1, TP53RK, VSIG1, DMKN, SRPK1, TICRR, RCN1, CILP2, NUP93, ANXA1, PTP4A3, CMSS1, OCA2, SLC4A2, AGMAT, NOL6, POP1, CENPL, SYT3, COL18A1, NPFFR1, PSAT1, FGFR4, RANBP17, IL13RA2, RRP12, KYNU, ENC1, MRPS23, IGF2, SMOX, NUSAP1, CFAP45, VEGFA, SEMA7A, PUS1, MRAP, LAIR2, SPAG17, HELLS, LAMC2, HS3ST3A1, OLR1, AZGP1, CXCL11, C9orf43, EEF1E1, ARSI, MYRF, S100A3, PODNL1, FOXD1, S100A12, TTYH3, GCSH, NTM, MRPL50, C2CD4B, TRAIP, HOXA9, FARSA, CEMIP, MLXIPL, TCF3, UBD, SNTB1, STK3, BLACAT1, SACK1H, TNFSF9, DONSON, EIF1AX, SHB, ATAD5, TMEM97, ADAMTS4, ATP6V1F, VCAN, SERPINA1, FAM171A2, CECR2, IFI44L, TMPRSS5, MYC, SIX4, CDK8, MSL3B, DPM1, OSCAR, SGIP1, ERP27, ODC1, PACSIN3, CPNE9, CENPQ, RBBP7, TH, SPARC, ABCG5, XRN2, LOX, PTK7, SHF, ADGRG1, PDX1, ZNF93, NMU, UGGT2, RRP15, CDCA5, CLDN2, DCUN1D5, TNC, DDX27, HOXB8, SERPINE1, MND1, TTLL9, MATN3, PCDHB10, CCN4, S100P, TMEM255B, EPHB4, IER3, LURAP1L, ANKS6, GTF2F2, RFWD3, DUOX2, TFAP4, LIN9, WNT2, PRMT3, ADAMTSL5, SFXN3, VWA2, CTNNAL1, CXCL10, E2F3, LCN2, ADAM12, RUMY1, SLC16A4, GPR176, PHGDH, SMKR1, MNS1, CCNB1, SULF1, CDKN3, FJX1, KAT2A, TPTEP2-CSNK1E, ST6GALNAC5, AQP5, GRAMD1A, NUP107, IMPDH1, VGF, SMYD5, ODF2, SLC25A22, RIPK2, POLA1, HTR1D, NKD1, PCDHB14, SSTR5, DKC1, REEP6, GRM8, NOTCH3, LMNB2, TGFB2, RHEB, ALDH1B1, BICD1, ENTPD2, HAGHL, DEFA5, TMEM237, ASF1B, CCNI2, CKAP2L, MSANTD3, AHCY, APOBEC1, KIFC3, TMEM132A, NSMF, GMPR, FNDC1, MKX, MMP10, MAT1A, IFIT3, EZH2, CLDN1, SMOC1, SINHCAF, HOXA11, HOXB6

Column: 12672_2025_1989_MOESM2_ESM.xlsx-Upregulated_RNAseq-GSE137327
Genes (1193): TMEM255A, C14orf132, MAB21L2, SMIM10, RIPOR2, MT1H, XAF1, CIPC, FERMT2, ADAMTSL3, ITGA8, MAMDC2, MICAL2, DENND2A, CHRNA1, SHE, SLIT2, PHOX2A, MT1M, PCK1, SYNPO, PCSK1N, ASXL3, SORBS1, ZNF491, ITLN1, KCNH2, PLSCR4, CLEC10A, GSTM5, TINCR, C1orf115, PRKACB, CAMK2N1, TARP, ANKRD33B, ABCA8, FGL2, NOVA1, TSPYL5, TCP11L1, GDPD2, HLF, TSPAN32, AOC3, POPDC1, UGT1A3, SLC6A16, C1QTNF7, CDHR2, C8orf88, AGTR1, LRRN2, ZNF549, WSCD1, ATF3, LGALS9C, PELI2, CCDC80, LTC4S, AQP7, GNAO1, GALNT15, ADRB2, FMO4, SLC25A20, HOMER2, TMEM238L, CHP2, CACNA2D1, GPR17, HIGD1A, LRRC19, NR1H4, ARHGDIG, UNC5C, CAV1, KCNN3, PPARGC1A, AK1, ZNF471, CATSPERG, KCNMB1, SIGLEC6, LRCH2, ITGB1BP2, EMP1, SLCO2A1, CXCL12, CFAP91, FNBP1, PAQR5, CCDC152, SSPN, STARD9, UGT1A9, CELF6, SORBS2, CMPK2, SLC22A23, PPP2R3A, NTSR1, TENT5B, RERG, MT1X, FOXF1, CGN, RSPO3, MUC12, DDX60, BLK, PTGER3, LMO3, ZNF575, TRIM36, HIF3A, CDSN, YPEL4, CDC14A, TTYH1, RAB9B, PRIMA1, AHNAK, ZNF536, FAM47E-STBD1, MYLK, LDHD, PDE2A, NUGGC, TEF, ACVRL1, PEX26, TIMP4, SLC15A1, RNF150, APPL2, VIPR2, GPR18, HSD17B3, PIANP, LIPH, OASL, C1QTNF2, DNAAF9, TNFRSF13C, LGI4, CA1, NAAA, MYZAP, SOX17, LGSN, DDR2, SV2B, FGFR3, RETREG1, MALL, CBLL1, PTX3, TMEM72, FXYD6-FXYD2, PHYHD1, KIRREL3, PAQR8, VAT1L, GPRASP1, SLC2A4, GLDN, TP53I3, NEURL1B, MT2A, PDCD4, ENTREP1, LRRC66, CYP26B1, SOBP, COQ6, ASPA, STMN2, CES1, DAAM2, ANPEP, BMX, NR4A2, IFIT3, FABP4, HHLA2, SLC20A1, SLC23A1, ARMCX1, CES2, TRHDE, CLCN2, LEAP2, FAT2, MAOB, PDE5A, TP53INP2, CPED1, TMOD1, DIRAS1, CAVIN2, AOX1, SYNGR1, CCL14, HBA1, C16orf54, IFI44L, CYP2B6, SAMD9, HLA-G, NLRP2, NLGN4X, RUNDC3B, ZZEF1, TLL1, SYPL2, FUCA1, MESP1, RUNDC3A, CDH23, IGSF9B, FDCSP, SDCBP2, CDKN2B, HERC6, SOX15, MYOCD, VSIR, ZNF439, C1QTNF4, SOWAHA, CACFD1, RGS2, C8G, TDRD10, NPY1R, MEIS1, DTX1, HSPB6, RET, SULT1A1, ADHFE1, SRI, DRC12, HSPB7, ST8SIA1, SLAMF9, NEDD4L, PYGM, TACR2, MT-ND6, FAM110D, SEMA3D, TFCP2L1, KLF4, CLU, CNGA1, MAP1B, SLC41A2, SCN7A, TRPV3, SCN4B, LILRB5, MAP2, TMEM130, SNCG, STYK1, DES, MAP10, CD163L1, PLCD1, ALPI, PACSIN1, CHRNA3, KRT20, C1QL1, PRDX6, PBLD, DEFB1, PLS1, TLR9, LOXL4, P3H2, CAPN11, NECAB1, NHERF1, GSTM2, C1QTNF12, TMT1A, ARHGAP20, CLIP3, SLC1A1, ARL14, FBXO32, KRT12, GRIN3A, ABCG2, BEND5, UGT2B17, UGT2B15, BHLHE41, SSBP2, PKIB, RYR3, MUC2, FCRL2, SMOC1, IRF4, PLAAT2, CYP4F12, CDON, GRIK3, PRKAR2B, KCNA5, SPATA24, TUB, PTN, MXD1, ADH1C, ADCY9, BMERB1, CLCA1, POPDC2, GDA, DSEL, GPR146, B4GALNT2, TMEM236, FLRT1, SLC51B, NBEA, GRAMD1C, MEGF10, CNN1, MAB21L3, UGT1A5, PHYHIP, MT-CO3, NPAS4, GCNT2, NPR1, NDN, ANKRD40CL, HMCN2, CD1D, NAALAD2, PRSS12, GBA3, ZNF331, NDRG4, MPZ, JAM3, CCL8, SHISA3, SLC25A23, CNTNAP3B, MEOX1, SPEG, HSD17B2, CPA3, HOXB13, SUSD5, KLF9, RELL1, PAX5, DISP1, PBXIP1, SLC9A3, RASGRP2, DUSP1, NBPF1, STAB2, SRPX, PRDM6, C11orf21, SIRT6, ZNF304, MYO15B, UGT1A8, CBX6, NXPE2, FGF2, ABCA6, NFASC, PRKG2, TJP3, ECRG4, TNXB, IGSF10, UGT1A10, SLC22A5, PPP1R12B, NTRK2, MASP1, KIF1A, SELENOP, RFK, CLIP4, EYA2, SPPL2A, HBA2, KCNK3, TGFBR3, CMYA5, SLC60A1, KLHDC1, RIMKLA, CYP3A4, PDK2, FNDC5, PPP2R2B, FGFR2, AQP8, SMPDL3A, ASB2, TMEM35A, NIBAN3, MATN2, GALNT17, NHERF4, ZNF582, B4GALNT3, OGN, SOX10, LRRC1, PAPSS2, IMPA1, HERC5, TMEM253, FAM110B, MISP, FRMD1, SPART, GOLGA8M, USP51, G0S2, TSPAN7, AKAP12, PI15, STOX2, RIC3, ADH1B, PIGZ, CPNE5, PDZD4, ENTPD8, VILL, VWA3B, MAPK10, FLNC, B3GALT5, GDPD3, NR3C2, ADGRG2, PAG1, IGSF9, APBA1, MT-CO1, TLR3, AR, SCIN, CDHR5, BACH2, RSAD2, PDE3B, ABCA9, PDE11A, DPT, KLB, TPSD1, GPT, SGCE, BMP2, TMEM171, ZNF135, ZG16, PRPH, RIGI, CHST5, PLIN5, FLVCR2, B3GALT4, MT1G, COL4A4, SIGLEC1, TST, LPAR1, FOS, PEG10, CD19, BMP3, CNST, MADCAM1, ETHE1, KLF15, CCDC9B, FXYD1, GOLGA8O, GREM2, DENND5B, RADIL, SNCA, RBFOX3, SLC17A7, ADGRF1, GNG7, IL6R, PDZK1, CAND2, TWIST2, ICA1L, P2RY14, B3GNT7, ITIH5, PHLDB3, CHGA, MYOM1, FMN2, CORO6, CLDN11, IL11RA, FXYD3, NAALADL1, ACHE, TPH1, RAPGEFL1, MMP28, KLRG1, ROR2, NEU4, LPP, PNPLA7, RNASEL, SRL, CACNB1, MYO1A, RNF152, ITPKA, RMDN2, CALB2, CYP2C19, GLI3, NPY4R2, SULT1A2, FAXC, HPGD, SVEP1, SLC36A1, ANGPTL1, HOXD4, SYNGR3, RIPOR3, ADRA2B, MAPT, HSPB8, HAND2, AQP12B, ABCA10, SMAD3, MXI1, SYNPO2, PTK2B, TCF7L1, GCSAM, SLC13A2, PLSCR2, EPB41L4A, KIAA0513, TTLL7, SLC22A17, CLDN23, SCN9A, DEMA1, GOLGA8Q, TPSG1, UGT1A7, FGF7, PTPRCAP, CCBE1, INAVA, CPEB1, PRKCB, CPNE8, MUC13, KMO, ZER1, FCGBP, CEACAM1, STEAP4, MPP2, VSIG2, ZBTB7C, ACTG2, IQCN, PDZRN4, EIF4E3, C16orf89, COL11A2, ARHGAP6, CLEC3B, PBX1, CLDN5, TMEM59L, AVPR1A, PTH1R, AMOTL1, MS4A4E, POLD4, SYP, PGM5, ITM2C, CKB, SFRP1, KCNIP4, NPTX1, TRPC1, BEST4, FOSB, CD22, GLTP, CACNA1A, ADCYAP1, RCAN2, ADAMTS1, SERPINA5, PLCE1, CHST6, PRRT2, PLEKHG6, EBF1, TCP11L2, MAGI2, SYNE3, ISG15, CPAMD8, LAMA1, BHMT2, PKHD1L1, TNFSF10, OLFM1, ZNF667, FBXL22, FOXP2, TSHZ1, MX2, HSD11B2, TRPM6, BARX2, C1orf210, CPM, MT1E, CDKL2, IL2RG, BEX4, SYT5, PCSK5, ARHGAP42, NACAD, PTPRH, C2CD4C, CCL13, ZFYVE28, S100B, ANKRD35, LOC102724250, IQSEC3, CLTB, CNTN1, NGFR, TTLL11, REEP2, TLCD2, PER3, HRCT1, SLC25A34, PRICKLE2, LASP1NB, GPA33, COL21A1, P2RX2, RAB37, TMIGD1, EPHB6, SDK1, OSBPL1A, NEGR1, ZBTB7B, GPAT3, ZNF671, BAALC, PLCD3, LYVE1, ITPR1, PDK4, CITED2, TNS1, RNF125, CA12, SCNN1B, ADAM33, ADAMTSL1, MEOX2, FAM124A, ATOSA, APBB1, NR3C1, FAXDC2, APOBEC3B, GPM6B, CFD, GCNT4, UGT2A3, PRSS8, INPP5J, ENTPD5, BTLA, COXFA4L3, UGT1A4, ZBTB16, DHRS11, KIAA0408, IGSF3, CNTNAP3, PADI2, TMEM82, PTCHD1, ST6GALNAC6, EGR1, DPF3, TENT5A, GOLGA8T, GHR, COL4A6, VAMP2, IFIT2, SLC4A4, PDE3A, STIMATE-MUSTN1, RBMS3, PDE6B, SLC26A3, SHISA6, BTNL3, TLCD4, CD177, SGK2, ABCA5, SLC26A2, BEST2, CAPN6, ANO5, CBLN2, NELL2, FGF10, CHGB, FAM228B, PCDH9, PDE9A, CCDC69, EFHC2, L1CAM, PARM1, LUZP2, GPIHBP1, PTPRR, ACKR2, SMIM14, TTC22, RSPO2, PDE4D, BOC, GPR162, STUM, CASP7, PALM, ATP2A3, NUTM2A, MACIR, PRSS36, LRRN4CL, LMOD1, MCOLN2, TEX11, MYH11, CD79B, MEP1A, CADM3, JPH3, HBEGF, COL4A3, MRGPRF, CA2, COL17A1, MPDZ, CHL1, PTGS1, TLR10, MAP6, C3orf70, PLCD4, TSPAN1, ACAA2, MLLT11, CCN5, SIAE, MYH15, ZNF483, SPECC1L, TRANK1, MT-CYB, ADTRP, IGFBP6, SULT1B1, PC, SLC16A9, IRAG2, FAM13C, CNTFR, GALNT16, MT1F, RECQL5, ENDOD1, USP18, STAP2, SCARA5, BTNL8, LGALS2, P2RX4, SLC9A9, CLMP, ZNF208, PLXNB3, ACOX1, RIMKLB, GOLGA8J, PINK1, LGALS4, CHRDL1, MS4A1, FOXF2, KLF8, KANK2, PNCK, SCNN1A, PRDM8, MS4A12, TMEM220, P2RX1, ADAMTSL4, CAPN2, PID1, TMCC3, PCOLCE2, IRAG1, JAM2, PLAC8, SCN3A, ANKRD65, PDZRN3, ATP1B3, ITIH4, ASPG, BCAS1, ERLN, DST, PNMA1, STBD1, ZNF626, KAT2B, CNNM1, ANK2, PLAC9, SLC6A8, RBM20, BBIP1, GOLGA8N, TMEM100, MT-ND5, TM6SF2, CCDC13, PTPN21, FCRL3, PKNOX2, CEACAM7, SPINK5, ZNF382, FMO5, GFRA2, PROB1, LOC100652777, AKAP19, FAM177B, CASP10, LIFR, ACACB, CD79A, TXLNB, SLCO1C1, PGCKA1, CRACD, FCRLA, CYP21A2, NPTXR, PER1, CILP, ANK3, ELAVL4, RDH5, MPL, FABP2, KLF10, LRRC4B, PSD, VIPR1, ABLIM3, SLC49A4, SYNM, TRIM40, SELENBP1, ABI3BP, RGMA, GPX3, TXNIP, ATP1B2, FLRT2, ARRDC4, KCNT2, SLIT3, PAK3, GSN, ATP8A1, NTN1, PTPRS, HBB, VGLL3, PLN, FAM107A, GFRA1, RIOK3, MGAM, FABP1, TTC28, TCEAL7, ADAMTS8, ARL4D, TMEM37, MS4A2, XDH, MYORG, EPHA7, SCUBE1, KCNMA1, GNA11, KCNIP3, PLIN4, ACSM1, PLA2G10, B3GNT8, COX6B2, BCO2, NR4A3, GUCA2A, ABCG1, SHISAL1, NCAM1, SYT2, HDC, MYL9, P2RY1, CCNG2, DZIP1, CORO2B, CLIC5, LTB, VIP, CLCA4, SMIM5, FGF13, H1-2, EPHA10, DIXDC1, APOBEC3A, ALKAL2, MX1, RHOU, HLA-DOB, PRRT4, DSC2, ROGDI, VIT, GIPR, CA7, FHL5, UCHL1, OAS3, AFF3, MMRN1, KCNA2, ADCY5, PEG3, DHRS9, SLC30A4, RYR1, ADGRL3, SSTR2, SLC30A10, CXorf65, GPER1, SETBP1, UST, ANKRD12, PHGR1, MYH3, SEMA6D, AMN, IFIT1, DNASE1L3, TUBAL3, LGALS9B, GAP43, C11orf86, TMTC1, C3orf85, NWD2, FBXO27, CHRNA7, TTLL6, TMPRSS2, INSYN1, PI16, CHAD, CBX7, SPARCL1, LANCL3, NTRK3, SLC51A, NHSL1, GRAMD2B, CIDEC, POU2AF1, CACNA1H, JPH2, SLC2A13, USP2, NKX2-3, C2CD2L, ZBP1, ARHGEF18, ACKR1, EDN3, FSIP2, MUSTN1, SMPD1, MEP1B, GNG3, LYPD8, FER1L6, KIF5C, TINAG, INSC, SCN3B, LYNX1, PPP1R14A, GDNF, RETSAT, RNF112, SGK1, SLC17A4, AOC1, EPB41L3, CCDC136, LIMS2, RILP, ACADS, DISP2, RHOF, TSPAN3, PLIN1, AVIL, KIF5A, SLC6A7, TMEM156, SECTM1, FXYD6, MAPK12, ITGA7, SEMA6A, MIER3, SIK1, LTK, C7, SYNE1, NHSL2, AS3MT, NIBAN1, MARVELD3, AHCYL2, UGP2, PDE7B, SGCA, CCL19, CR2, OSR1, CA4, TRIM9, IL10RB, MOGAT2, EBF3, CCR7, CPLX2, THRB, CCDC68, FHL1, OPN3, CES3, GNAZ, HDAC9, BCHE, DLG2, RHBDL2, PXMP2, TDP2, FRMD3, DNAI4, SH2D6, ATP1A2, SPIB, DCLK1, SLC22A4, BDKRB1, TMOD2, ABCD2, SCG2, AKAP6, GPRIN2, FAM151A, CXCL13, GRIK5, NPY4R, APOBR, MTCL3, CD1C, PHLPP2, ABCB1, PLCL2, RTN4RL1, MASP2, COX7A1, NAP1L3, PDE1C, TGFB1I1, MICU3, H3C10, SEMA3G, SMPD3, PRKAA2, CHD9NB, MT-ND1, DDX60L, POU2F2, CCNYL1, RCAN1, CCL21, MFAP4, LEPR, GUCA2B, STX19, FIGN, TPO, HSPA2, RASL12, PLCL1, CYBRD1, UBE2QL1, TESK2, GLP2R, DMD, PRRT1, DPY19L2, ARHGAP10, RBPMS2, ABHD3, ST8SIA6, STON1, GCNT3, MAL, NR5A2, PALMD, NUTM2D, SMCHD1, CRYAB, MGLL, GLOD5
